Source: Rummagene, which extracts columns of genes from supplementary tables. Genes are given as human symbols even where the study used another organism, and not in the table's order.

Genes (20): DTX3L LTV1 GDA HMOX1 SORBS3 RSRC2 KLB UBE2S EPHB4 AMFR FADS2 APP LUM CHMP2B PAK1 FGG RBM33 CASP7 INCENP CD81
Column: main.nxml-Table_1-ID_protein; main.nxml-Table_1-Gene_symbol

Paper: PMC11615612
